Gene lists read by software from the paper's tables and supplementary files (Rummagene). Names were converted to human gene symbols, whatever the organism studied; row order is not kept.

Genes (5): CFD ADK DKK1 SERPINB3 KLB
Column: 12880_2025_Article_2096.nxml-Table_3-Class; 12880_2025_2096_MOESM1_ESM.docx-2-Class

Paper: PMC12797544
